Gene lists read by software from the paper's tables and supplementary files (Rummagene). Names were converted to human gene symbols, whatever the organism studied; row order is not kept.

Genes (21): LRP1B, SOX9, SPDYE3, PRRC2A, PEBP1, SEC22B, CCDC148, CEACAM1, FER, SNRPN, HLA-A, STEAP1, KDM5B, TMEM116, PBX2, P4HA1, SNURF, ARMH4, PFN1, ARF1, LIMK1
Column: 1471-2105-13-271.nxml--Symbol
Caption: Posteriors were calculated based on Group I or II (see Table **5**)  20 SNPs of which one specific allele had a higher transcript level than the other one among various tissues and individualsUBA52CFL1AESLOC388344MBPMLLT6/LOC100129395RPS16ROGDIACTBCEND1CKBCLUNDRG4CHGBGNASUNC45BVAMP2CPLX2

Genes (16): ACTB, UBA52, VAMP2, CFL1, CEND1, MBP, CHGB, CKB, NDRG4, TLE5, RPS16, GNAS, CLU, CPLX2, ROGDI, UNC45B
Column: 1471-2105-13-271.nxml--Gene_Symbol

Paper: PMC3497615
